Paper: PMC8715485
Gene lists read by software from the paper's tables and supplementary files (Rummagene). Names were converted to human gene symbols, whatever the organism studied; row order is not kept.

Column: au1c00451.nxml--gene
Caption: research directions. The overview of G4 in these five neurodegenerative diseases is shown in **Table 1**  Overview of G-Quadruplexes in Neurological Diseases: Position, Proposed Function, and Related DiseasesC9orf72tiRNAFMR1PSD95BACE1APPADAM10APOEMIR1229SNCA
Genes (8): FMR1, DLG4, APOE, SNCA, APP, ADAM10, C9orf72, BACE1
